Source: Rummagene, which extracts columns of genes from supplementary tables. Genes are given as human symbols even where the study used another organism, and not in the table's order.

Genes (5): BIRC5 CASP7 CASP9 TP53 TRAF2
Column: ECE3-9-8279.nxml--Symbol
Caption: > 1 across all 11 pathways, 42 genes were highly expressed (Tables 3, 4, **5**)  Highly DE cell growth and death genesB2CL1CASP9CASP7TRAF2TBAP53BIRC5

Paper: PMC6662555
